Paper: PMC11459172
Source: Rummagene, which extracts columns of genes from supplementary tables. Genes are given as human symbols even where the study used another organism, and not in the table's order.

Column: pnas.2318098121.sd02.xlsx-PARylated_proteins-1_Zhang_Y_Wang_J_Ding_M_Yu_Y_Site-specific_characterization_of_the_Asp-_and_Glu-ADP-ribosylated_proteome_Nat_Methods_2013_10_981_984
Genes (8): RPS27A, NONO, RPL8, SFPQ, SUPT16H, HNRNPR, HNRNPU, RBMX

Column: pnas.2318098121.sd02.xlsx-PARylated_proteins-Unnamed_2
Genes (64): ZNF740, RBM27, EWSR1, ZNF281, SLTM, POP1, RFC1, XRCC1, XRCC6, ZC3H14, NFIC, ZNF384, H2AX, KLF16, RUNX1, SSRP1, MAZ, CEBPB, XPC, LIG3, CHD2, H2BC21, YLPM1, ZNF579, HMGB2, CIRBP, FIP1L1, ERH, ZBTB10, PCNA, PHF14, ZNF638, THRAP3, PARP1, GTF2I, SNRNP70, BCLAF1, DTX2, HNRNPD, YY1, FUS, H4C1, GAPDH, WDR33, TRIP12, NUSAP1, MECP2, ZNF512, UBTF, TOP2A, UHRF1, NACC1, TCF20, TOP1, HNRNPA0, RBM33, CHD1L, CBX3, FBL, POLDIP3, HMGA1, DEK, TAF15, HNRNPUL1

Column: pnas.2318098121.sd02.xlsx-PARylated_proteins-Unnamed_3
Genes (8): H4C1, HMGB2, HNRNPD, FUS, DEK, PCNA, EWSR1, GAPDH

Column: pnas.2318098121.sd02.xlsx-PARylated_proteins-Unnamed_4
Genes (19): YBX3, SMC3, DDX21, DDX5, RPL23A, SMC4, TOP2B, RPL24, RPL18A, ILF3, DHX15, CFL1, SYNCRIP, MACROH2A1, SMARCA5, SUB1, HNRNPL, NXF1, DHX9

Column: pnas.2318098121.sd02.xlsx-PARylated_proteins-Unnamed_6
Genes (29): MSH2, ARCN1, IMPDH2, RPS11, RPS4X, LASP1, RPL18, KHDRBS1, RPL35, ILF2, SNRPA, SNRPN, H2BC13, RFC4, SFN, SLC25A1, H3-3A, RPS4Y2, H2BC12, MSH6, RPL13A, HNRNPA3, ELAVL1, SNRPD2, MYL12B, MYL6, IGF2BP2, H1-2, HNRNPC

Column: pnas.2318098121.sd02.xlsx-PARylated_proteins-Unnamed_8
Genes (234): TCF7L2, CCDC59, HOXB7, ACTBL2, YTHDC1, CTCF, H4C11, H4C12, JUND, PRDM15, SMC6, PBX3, H4C4, CCDC137, PRICKLE3, ZNF800, HASPIN, ZNF280C, HNRNPUL2, SLC25A43, SLC30A5, POLB, BCLAF3, RAD21, ZC3H13, TTN, PRSS3, ALKBH5, H4C9, C5orf24, RNF114, DIDO1, POLR2A, ELF2, ZNF770, HLTF, UTP23, SERPINC1, HOXB4, CECR2, KIF20A, RCC2, RAI1, LEO1, CHD9, DKC1, HOXD13, CHD7, HSP90AA1, TTF1, H4C14, ZNF106, SLC30A7, NCBP3, PLAGL2, MECOM, CHTOP, ZCCHC7, KIF22, KRT10, SMC1A, HMGA2, MPHOSPH8, SCAF11, APEX1, KRT1, KRT9, LCOR, GATA2, H4C8, DLX1, PRR12, GATA6, SOX4, ZNF594, SAFB2, PRRX2, KLF4, ACTB, FOXP1, MIDEAS, HMGB3, ZIC2, BLZF1, SUPT5H, LLPH, HOXA10, FEN1, SF3A2, BRIX1, POU2F1, TSLIG3A, DHX57, PRRC2A, HOXA9, CBX4, ZNF48, CHD4, RRS1, PHF6, PPHLN1, ZC3H3, TDRD3, CLTC, CHERP, RPL27A, BHLHA15, SOX9, ZNF618, NFIX, DNTTIP2, NUMA1, CBX2, KLF12, DDX24, UBE2V2, H4C16, CALR, RPS19BP1, DCLRE1A, DAG1, DDX23, PPP1R10, KLF3, NACAD, FLYWCH1, ZNF768, VEZF1, H4C3, RBM28, CCNT1, NSD1, C2orf42, TXN, RIPOR2, VIRMA, APTX, TEAD1, SET, TAF2, NSD2, MNX1, PCF11, FOXK2, TUBA1C, ALYREF, CCT8, KRT71, SDE2, SACK1H, EME1, NUCLEOLIN, LIG1, PRPF40A, NUCKS1, ALDOC, DLX2, POLR1A, SALL1, WDR46, RUSC2, HOXB6, MYH10, SPTY2D1, FYTTD1, MBD1, PHC2, TGIF1, MACROH2A2, PDS5A, DDX18, ZNF148, WIZ, RBMXL2, TIMELESS, DPF2, H4C5, ZIC3, DDX50, C19orf47, ZNF146, BAZ2A, LDHB, UPF3B, ZBTB41, ZNF174, ORC1, GAR1, MKI67, LEF1, ETV4, PRRC2C, ZFX, H4C13, PSIP1, CHD1, ZNF189, SUPT6H, KYAT3, CENPC, HOXD8, TM9SF4, GNAQ, AHCY, CEBPG, ZFP62, RCC1, ZBTB33, PBX1, AHDC1, TDP1, HMGN1, ZNF362, ZNF512B, A2M, FOXC1, HNRNPAB, USP34, H4C15, MYNN, H4C6, NCAPH, BPTF, SRBD1, CASC3, TTR, H4C2, ALX4, BAZ1B, PHLDA1, CBX1, APLF, ZNF646, FOXJ3

Column: pnas.2318098121.sd02.xlsx-PARylated_proteins-Unnamed_9
Genes (21): HNRNPAB, H4C4, KRT1, FOXP1, CALR, H4C11, ACTB, NUCLEOLIN, RPL27A, H4C16, H4C8, H4C9, AHCY, KRT10, H4C12, H4C6, H4C3, DKC1, CCT8, H4C15, HSP90AA1

Column: pnas.2318098121.sd02.xlsx-PARylated_proteins-Unnamed_10
Genes (164): AMOTL2, HNRNPA2B1, CRIPT, H3-4, MGST3, WTAP, HMG20A, MYH9, CMC1, H2AJ, POLR2H, PIP4P1, H2BC11, KRT18, SNRPB, THYN1, H2AC18, NEFM, H2AC14, BEND7, TPM4, ZNF593, CDK2, ZBTB7A, P4HB, BCAP31, FHL1, CBFB, TRA2B, TPM1, SRSF7, G3BP2, CGGBP1, H3C1, H2AC11, RALA, CDCA5, HMGB1, CETN2, SRSF1, CPSF4, USP7, H2BC15, H3-5, P4HA1, H2AC12, ZNF697, H2BC17, SAP18, PARP12, SRSF12, PPM1G, SHOC1, SPANXB1, CALM2, H2AC7, NXT1, H2BC3, SNRPD1, MRPS26, BANF1, NMD3, UTP15, ENC1, H2AC1, SMNDC1, KLF13, SRSF10, CDKN1A, BUD23, NPM1, MITD1, TRMT112, RPA2, H3C15, STAU1, RBM3, HNRNPA1, ACP1, JRKL, MYL12A, RPL7A, RAI14, EXD2, MRPL49, HNRNPA1L2, MYL1, CSE1L, ZNF787, RBM7, CPSF2, H2BC5, RRP7A, VCP, KPNA4, TEAD4, NOP58, CALM1, MAFF, POLR3B, PARP8, TOMM20, XRCC5, PIP5K1A, PPP1CB, ERBIN, H2AZ2, ZNF316, ALYREF, DIMT1, H2BC18, HOXC8, ARMCX3, CSNK2B, RPA1, SAFB, TFAM, MPG, PRRC2C, CHTOP, MYL3, PABPN1, PPP1CA, H1-0, CDKN2AIP, PRRC2A, HMOX1, TEAD3, H2BC26, CSRP1, SP3, TASOR, RBBP7, H2AZ1, TFE3, H2BC12L, H3-7, SMU1, CROCC, NTPCR, HOXB8, H2AC20, H2BC9, POLR2E, ZNRD2, RBBP4, NOP56, SYMPK, NIFK, SCD5, PNKP, EIF6, RFC3, TRPM4, RBM6, TPM3, RPL15, OARD1, CPSF3, PSPC1, CPSF1, HOXB9, RCHY1, H2BC14

Column: pnas.2318098121.sd02.xlsx-PARylated_proteins-Unnamed_11
Genes (27): PPP1CA, TFAM, HNRNPA1, TPM1, VCP, H2AC11, RPL7A, FHL1, CBFB, CPSF3, CSRP1, TPM3, SYMPK, PPM1G, PIP5K1A, HMGB1, CPSF2, H3-5, P4HB, H2AC7, RPL15, TPM4, CALM1, H2AC1, MYH9, CALM2, MRPS26

Column: pnas.2318098121.sd02.xlsx-PARylated_proteins-Unnamed_12
Genes (276): PAICS, RPLP0, MAPK1, DARS1, TUBB3, DNAJA1, RPL27, TXNDC12, LRRC59, RPL10, MRPL39, AP2A2, CTNNA1, H1-3, PYCR3, RPL36A, OPA1, TUBB4B, RPL4, RPS10, ATP5F1A, SERBP1, TRIM28, ETF1, RAB13, RPL10A, PCBP1, RPS15A, COPG1, AP2M1, EIF4A1, DNAJC10, TUFM, SNRPD3, GCN1, ATP5F1C, PDHB, MYO1B, SLC25A3, MTHFD1L, TCP1, EEF1A2, EPPK1, DDX10, RPL7, PCBP2, CKAP4, TLN1, EEF1A1, FLNB, EIF3E, ARL1, NCKAP1, OXNAD1, SRSF3, MCM5, MCM4, EEF1D, DDB1, HSPH1, RPL19, NDUFS3, RIN1, VDAC3, PRPF19, HK1, SLC25A11, RPS25, S100A8, MRPS22, DDX3X, CAD, CAND1, CDH6, PIK3C2A, ECPAS, ABCB1, SRSF1, PURA, RDX, LRRC47, GSTP1, MRPL13, COPA, ATP2A2, RPL23, SKIC3, HNRNPH1, CCT3, RPL3, MRPS23, HSD17B2, AP2B1, IARS1, LGALS7B, UQCRC2, SRP14, PRKDC, SRRT, MATR3, RPL22, GLDC, HNRNPM, PFKM, HIP1R, RPL34, PKP1, ATP5PO, DEPDC7, ERC1, DRG1, MTHFD1, RAB5C, SF3B3, ASCC3, ARPC4, RPL26, MYO1C, COPB1, EIF3A, EIF2S2, RUVBL2, SND1, RPS15, KIF2A, PHB2, RPL13, RACK1, LONP1, RPL5, RPS16, CAPRIN1, UPF1, RPS17, ACACA, S100A9, RPSA2, RPL31, EIF3C, EIF3L, IMMT, MC1R, PHB1, ME2, HNRNPH2, EPRS1, PYGB, NDUFS1, CCAR2, EEF2, MRTO4, HNRNPDL, PA2G4, EPHA2, DHX37, SNRNP200, DDX17, SNURF, PABPC1, TRA2A, EIF2S3, SLC25A6, CTPS1, EFTUD2, TSR1, RPL12, RPS3, H3-3B, LARS1, AIFM1, EIF4A3, IQGAP1, UCKL1, H1-10, LMNA, SNRPE, WASHC5, DHX36, LGALS7, FLNA, YWHAQ, AFG3L2, TUBB6, RPS14, DYNC1H1, EEF1G, RALY, SEC24C, POLR2B, TRIM25, RPL28, RPS2, SPTAN1, HNRNPF, DDX1, MOV10, DDX56, EIF3CL, SMC2, SLC25A5, TUBA4A, XRCC5, EIF3F, RPS13, KPNB1, RTCB, HNRNPK, RPL35A, ATP1A1, DNAJC13, PAM16, ALDH18A1, TFB1M, NACA, MCM3, PSMD3, PLOD3, PFKL, NDUFV2, RPS8, FARSB, MRPL11, HDLBP, SF3B1, SLC25A13, NLRX1, RPL9, RPL6, RPS5, DNAJB11, GFPT1, RPS9, EIF2S1, HKDC1, RPSA, RARS1, RPL14, SPTBN1, RPS19, RPS3A, DDX6, RPL11, MRPL46, STIM1, PHLDB1, PLEC, NOP2, DDX39A, RPL17, CAVIN1, AP2A1, TTLL3, RPS6, SNRPA1, RPL30, SMARCA1, RPS23, CDK1, MTREX, DHX30, DDOST, CCT4, UNC45A, RPLP1, COLGALT1, GLUD1, HADHA, UBA52, IGF2BP3, CYFIP1, DAP3, RPS24, MCM7, HSD17B12, TGM3, DDX3Y

Column: pnas.2318098121.sd02.xlsx-PARylated_proteins-Unnamed_13
Genes (57): LRRC59, FLNA, TUBB6, RPL3, RPL23, RPLP1, TUBA4A, CCT4, RPS3A, RPS6, EEF1G, EIF4A1, RPL22, RPS25, RPL6, HADHA, PCBP1, RPS3, RPL13, IARS1, GLUD1, CYFIP1, RPLP0, MTHFD1L, HSPH1, RPS10, EEF1A1, PAICS, CCT3, LMNA, EIF2S1, NACA, GSTP1, RPL31, KPNB1, RPSA, HNRNPK, RPS19, NCKAP1, DNAJA1, RPL4, EEF2, DDX3X, RPS14, RPL11, RPS8, TCP1, CAND1, DDB1, RPS15A, PCBP2, LONP1, TUFM, ATP5F1A, RPL12, PA2G4, RPL14
